Source: Rummagene, which extracts columns of genes from supplementary tables. Genes are given as human symbols even where the study used another organism, and not in the table's order.

Genes (24): SLC16A1, SLC16A12, ABHD5, ALPP, TUBB2B, PKNOX2, PKNOX1, MEIS1, ORMDL1, SDHAF2, TUBA1B, ALPL, CTNS, ORMDL3, HSD17B3, TUBB1, MYO5B, COG4, SLC16A7, CFL2, ALPG, SAR1A, MEIS2, CFL1
Column: pcbi.1004136.s006.xls-Tabella_ortologhi_e_malat_fin-Human_Gene_ID
Caption: A complete description of the human ortholog genes related to diseases is reported in **S4 Table**  Human genes ortholog to ORFs involved in peaks.A.xls file containing the list of disease-associated human genes which are ortholog to yeast ORFs associated to peaks.(XLS)  Click here for additional data file

Paper: PMC4393290
